Paper: PMC7545761
Gene lists read by software from the paper's tables and supplementary files (Rummagene). Names were converted to human gene symbols, whatever the organism studied; row order is not kept.

Column: Supplementary_Table_2.docx-0-Gene_symbol
Caption: Supplemental Material, Supplementary_Table_2 - Identification of Hub Genes in Anaplastic Thyroid Carcinoma: Evidence From Bioinformatics Analysis  Click here for additional data file
Genes (50): ANLN, AURKA, C3AR1, C5AR1, CCL13, CCL21, CCL28, CCNA2, CCR1, CDC20, CDCA5, CDK1, CDKN3, CENPE, CENPF, CENPK, CEP55, CKS2, CXCL10, DEPDC1, DLGAP5, FOXM1, FPR3, GPSM2, HJURP, HMMR, KDELR3, KIF11, KIF15, KIF20A, KIF23, KIF2C, KIF4A, MELK, MKI67, NCAPG, NCAPH, NDC80, NPY1R, NUF2, NUSAP1, PBK, PRC1, RRM2, SMC4, SPC25, TOP2A, TPX2, TTK, TYMS

Column: Supplementary_Table_1.docx-0-Gene_symbol
Caption: Supplemental Material, Supplementary_Table_1 - Identification of Hub Genes in Anaplastic Thyroid Carcinoma: Evidence From Bioinformatics Analysis  Click here for additional data file
Genes (7): CCNA2, CDC20, CDK1, KIF11, KIF2C, NUSAP1, TOP2A
